Paper: PMC10646148 (part 2 of 2)
Gene lists read by software from the paper's tables and supplementary files (Rummagene). Names were converted to human gene symbols, whatever the organism studied; row order is not kept.

Column: 41419_2023_6196_MOESM1_ESM.xlsx-Significantly_downreg_genes-geneID
Caption: that both samples clustered homogeneously and produced read counts for many genes (Supplementary Fig. **1**)  Data Set 1
Genes (441): A4GALT, ABCA13, ABCG1, ABI3BP, ACAT2, ACVR2B, ADAM33, ADAMTS14, ADGRB1, ADGRL4, ADRA1D, AJAP1, AKAP9, ALPL, AMER3, AMH, AMY2B, ANGPTL4, ANKLE1, ANKRD12, ANKRD36, ANKRD36B, ANKRD36C, ANKS1B, AP3B2, APLN, ARHGAP22, ARHGAP33, ARK2C, ARMC2, ASXL3, ATAD5, ATP2B1, ATP6V1B1, AUTS2, B3GAT2, B4GALNT1, BACH2, BATF2, BCL11A, BEND5, BHLHE22, BICDL1, BTNL9, C18orf54, C1orf162, C20orf203, C20orf204, C2CD5, CA11, CABP7, CACNA1A, CACNA1D, CADPS2, CASZ1, CATSPER2, CATSPERG, CATSPERQ, CAVIN4, CBLN1, CCDC112, CCDC187, CCDC62, CCDC66, CCL2, CCSER1, CDC7, CDH12, CDH7, CDHR3, CECR2, CELF5, CEP290, CGN, CHAT, CHL1, CHRM3, CHST9, CLDN11, CLEC4F, CLGN, CNR1, CNTNAP4, COL5A3, CORO2B, CPEB3, CPT1B, CRLF2, CRTAC1, CSMD1, CTSS, CTTNBP2, CTXN3, CYGB, CYP2D6, CYP4A22, DCC, DCLK1, DCX, DGKB, DHCR24, DISP3, DLL4, DMGDH, DNAH2, DNAJC22, DNAJC27, DOCK3, DOCK5, DPY19L2, DRC5, EBF1, EBF2, EBF3, ECEL1, EDARADD, EGR1, EGR2, EGR3, ELAVL4, ELMOD1, ELOVL6, EMP1, EPB41L4A, EPHA10, EPHB1, ESRRB, ESRRG, FAM13B, FAM161A, FAM78B, FAP, FBXO48, FGF9, FHDC1, FNDC5, FOXD4L3, FOXD4L4, FOXD4L5, FSIP2, FUT9, GALR1, GFRA2, GLB1L3, GNAL, GNAT3, GNG2, GOLGA8B, GPR139, GPR45, GREB1, GREM1, GRHL1, GRIA1, GRIK1, GRIK3, GRIK4, GRM4, GSG1L, H4C11, HCN3, HES6, HES7, HFM1, HMGCR, HMX3, HOXA1, HS3ST4, HSD11B2, ICA1L, IGDCC3, INSM1, INSYN2A, IPCEF1, IQCN, IRX1, IRX2, IRX3, IRX5, ISL2, ISLR2, KCNA3, KCNA4, KCNC1, KCNH1, KCNH7, KCNH8, KCNQ3, KDM7A, KIAA0408, KIF26A, KIF5C, KIT, KLF7, KLRG1, KRT34, KRTAP2-3, KSR2, KY, LCOR, LDB2, LGALS3, LHFPL6, LHX4, LINGO1, LIPM, LMO4, LPA, LRATD1, LRP8, LRRC49, LRRC55, LRRN2, LRRN3, LRRTM2, LYST, MAB21L1, MAOB, MAPK4, MB21D2, MECOM, MEGF11, MET, MMP17, MMRN2, MNX1, MT2A, MTSS1, MTUS2, MYB, MYO1B, MYT1, MYT1L, NAT16, NEFM, NEGR1, NELL1, NFASC, NHLH2, NKAIN2, NMU, NOS1AP, NPM2, NR5A2, NR6A1, NRCAM, NRIP1, NTF3, NTNG1, NWD2, NXPH1, OGFRL1, ONECUT2, OR2L2, OR8A1, OSBPL6, OXTR, PAK5, PAPPA2, PCDH1, PCDH12, PCDH15, PCDHA8, PCDHB5, PCDHB6, PCDHGC4, PCLO, PDYN, PDZD4, PER2, PGM2L1, PHACTR1, PHACTR3, PHF21B, PLA2G4B, PLAUR, PLEKHA5, PLEKHA6, PLEKHH1, PNCK, POTEI, POU2F2, POU3F1, POU3F2, POU3F3, PPP3R2, PRDM10, PRDM6, PRKCE, PROM2, PROX1, PRRT2, PRSS53, PTBP2, PTCHD1, PTPRO, PTX3, RAB39A, RAB3C, RAPGEF5, RAPGEF6, RAPGEFL1, RARB, RASGEF1B, RBFOX1, RET, RFX6, RGS17, RHBDL3, RMI1, RNF152, ROBO1, RORA, RUFY2, RUNDC3B, SALL1, SAMD9L, SCART1, SCD, SCN11A, SCN1A, SCN7A, SCN9A, SCRT1, SCRT2, SEMA3E, SEMA4A, SEMA4D, SEMA6D, SENP7, SERPINE1, SERTM2, SETBP1, SEZ6L, SFMBT1, SHANK2, SHD, SHISA9, SHOX2, SLC22A15, SLC30A10, SLC30A8, SLC35F4, SLC44A5, SLC4A8, SLC60A1, SLC7A11, SLC8A3, SLCO3A1, SLCO4C1, SLF2, SORBS2, SORCS1, SORCS3, SOWAHA, SOX13, SOX4, SOX5, SPANXN3, SPOCD1, SPON2, SPX, SRCIN1, SRRM3, SRRM4, SSTR3, ST8SIA3, STK32B, STXBP5, STXBP5L, SUSD4, SV2B, SYNE2, SYT14, SYT2, SYT7, TACR1, TARBP1, TAS2R4, TAS2R5, TBC1D32, TCAP, TCHH, TCP11X2, TFAP2E, TFR2, THBS4, THRB, THSD7A, TMEM191B, TMEM191C, TMEM44, TMSB15C, TMTC4, TOX3, TRIM36, TRIM71, TRPM3, TSHZ1, TSPAN33, TTLL9, TUBE1, UBAP1L, UBE2QL1, UNC5A, UNC79, UNC80, USH2A, USP24, USP49, VASH2, VWC2, WDR17, WNK3, XKR4, YJEFN3, YPEL1, ZBTB7C, ZC2HC1A, ZDHHC22, ZFP37, ZFYVE28, ZGLP1, ZIC3, ZMAT1, ZNF114, ZNF138, ZNF180, ZNF33B, ZNF382, ZNF43, ZNF483, ZNF486, ZNF497, ZNF518A, ZNF536, ZNF649, ZNF66, ZNF670, ZNF681, ZNF804B

Column: 41419_2023_6196_MOESM1_ESM.xlsx-Significantly_downreg_genes-geneName
Caption: that both samples clustered homogeneously and produced read counts for many genes (Supplementary Fig. **1**)  Data Set 1
Genes (445): A4GALT, ABCA13, ABCG1, ABI3BP, ACAT2, ACVR2B, ADAM33, ADAMTS14, ADGRB1, ADGRL4, ADRA1D, AJAP1, AKAP9, ALPL, AMER3, AMH, AMY2B, ANGPTL4, ANKLE1, ANKRD12, ANKRD36, ANKRD36B, ANKRD36C, ANKS1B, AP3B2, APLN, ARHGAP22, ARHGAP33, ARK2C, ARMC2, ASXL3, ATAD5, ATP2B1, ATP6V1B1, AUTS2, B3GAT2, B4GALNT1, BACH2, BATF2, BCL11A, BEND5, BHLHE22, BICDL1, BTNL9, C18orf54, C1orf162, C20orf203, C20orf204, C2CD5, CA11, CABP7, CACNA1A, CACNA1D, CADPS2, CASZ1, CATSPER2, CATSPERG, CATSPERQ, CAVIN4, CBLN1, CCDC112, CCDC187, CCDC62, CCDC66, CCL2, CCSER1, CDC7, CDH12, CDH7, CDHR3, CECR2, CELF5, CEP290, CGN, CHAT, CHL1, CHN2, CHRM3, CHST9, CLDN11, CLEC4F, CLGN, CNR1, CNTNAP4, COL5A3, CORO2B, CPEB3, CPT1B, CRLF2, CRTAC1, CSMD1, CTSS, CTTNBP2, CTXN3, CYGB, CYP2D6, CYP4A22, DCC, DCLK1, DCX, DGKB, DHCR24, DISP3, DLL4, DMGDH, DNAH2, DNAJC22, DNAJC27, DOCK3, DOCK5, DPY19L2, DRC5, EBF1, EBF2, EBF3, ECEL1, EDARADD, EGR1, EGR2, EGR3, ELAVL4, ELMOD1, ELOVL6, EMP1, EPB41L4A, EPHA10, EPHB1, ESRRB, ESRRG, FAM13B, FAM161A, FAM78B, FAP, FBXO48, FGF9, FHDC1, FNDC5, FOXD4L3, FOXD4L4, FOXD4L5, FSIP2, FUT9, GALR1, GFRA2, GLB1L3, GNAL, GNAT3, GNG2, GOLGA8B, GPR139, GPR45, GREB1, GREM1, GRHL1, GRIA1, GRIK1, GRIK3, GRIK4, GRM4, GSG1L, H4C11, HCN3, HES6, HES7, HFM1, HMGCR, HMX3, HOXA1, HS3ST4, HSD11B2, ICA1L, IGDCC3, INSM1, INSYN2A, IPCEF1, IQCN, IRX1, IRX2, IRX3, IRX5, ISL2, ISLR2, KCNA3, KCNA4, KCNC1, KCNH1, KCNH7, KCNH8, KCNQ3, KDM7A, KIAA0408, KIF26A, KIF5C, KIT, KLF7, KLRG1, KRT34, KRTAP2-3, KSR2, KY, LCOR, LDB2, LGALS3, LHFPL6, LHX4, LINGO1, LIPM, LMO4, LPA, LRATD1, LRP8, LRRC49, LRRC55, LRRN2, LRRN3, LRRTM2, LYST, MAB21L1, MAOB, MAPK4, MATR3, MB21D2, MECOM, MEGF11, MET, MMP17, MMRN2, MNX1, MT2A, MTSS1, MTUS2, MYB, MYO18A, MYO1B, MYT1, MYT1L, NAT16, NEFM, NEGR1, NELL1, NFASC, NHLH2, NKAIN2, NMU, NOS1AP, NPM2, NR5A2, NR6A1, NRCAM, NRIP1, NTF3, NTNG1, NWD2, NXPH1, OGFRL1, ONECUT2, OR2L2, OR8A1, OSBPL6, OXTR, PAK5, PAPPA2, PCDH1, PCDH12, PCDH15, PCDHA8, PCDHB5, PCDHB6, PCDHGC4, PCLO, PDYN, PDZD4, PER2, PGM2L1, PHACTR1, PHACTR3, PHF21B, PLA2G4B, PLAUR, PLEKHA5, PLEKHA6, PLEKHH1, PNCK, POTEI, POU2F2, POU3F1, POU3F2, POU3F3, PPP3R2, PRDM10, PRDM6, PRKCE, PROM2, PROX1, PRRT2, PRSS53, PTBP2, PTCHD1, PTPRO, PTX3, RAB39A, RAB3C, RAPGEF5, RAPGEF6, RAPGEFL1, RARB, RASGEF1B, RBFOX1, RET, RFX6, RGS17, RHBDL3, RMI1, RNF152, ROBO1, RORA, RUFY2, RUNDC3B, SALL1, SAMD9L, SCART1, SCD, SCN11A, SCN1A, SCN7A, SCN9A, SCRT1, SCRT2, SEMA3E, SEMA4A, SEMA4D, SEMA6D, SENP7, SERPINE1, SERTM2, SETBP1, SEZ6L, SFMBT1, SHANK2, SHD, SHISA9, SHOX2, SLC22A15, SLC30A10, SLC30A8, SLC35F4, SLC44A5, SLC4A8, SLC60A1, SLC7A11, SLC8A3, SLCO3A1, SLCO4C1, SLF2, SORBS2, SORCS1, SORCS3, SOWAHA, SOX13, SOX4, SOX5, SPANXN3, SPOCD1, SPON2, SPX, SRCIN1, SRRM3, SRRM4, SSTR3, ST8SIA3, STK32B, STXBP5, STXBP5L, SUSD4, SV2B, SYNE2, SYT14, SYT2, SYT7, TACR1, TARBP1, TAS2R4, TAS2R5, TBC1D32, TCAP, TCHH, TCP11X2, TFAP2E, TFR2, THBS4, THRB, THSD7A, TMEM191B, TMEM191C, TMEM44, TMSB15B, TMTC4, TOX3, TRIM36, TRIM71, TRPM3, TSHZ1, TSPAN33, TTLL9, TUBE1, UBAP1L, UBE2QL1, UNC5A, UNC79, UNC80, USH2A, USP24, USP49, VASH2, VWC2, WDR17, WNK3, XKR4, YJEFN3, YPEL1, ZBTB7C, ZC2HC1A, ZDHHC22, ZFP37, ZFYVE28, ZGLP1, ZIC3, ZMAT1, ZNF114, ZNF117, ZNF138, ZNF180, ZNF33B, ZNF382, ZNF43, ZNF483, ZNF486, ZNF497, ZNF518A, ZNF536, ZNF649, ZNF66, ZNF670, ZNF681, ZNF804B
